Paper: PMC10263066
Gene lists read by software from the paper's tables and supplementary files (Rummagene). Names were converted to human gene symbols, whatever the organism studied; row order is not kept.

Column: crc-22-0415-s19.pdf-0-Target_antigen
Caption: blocking reagent (Miltenyi Biotec) for 10 minutes at 4°C, followed by staining with mAbs (**Supplementary Table S2**)  Antibodies for FACS  Click here for additional data file
Genes (16): CD19, CD4, CCR7, CTLA4, CD14, MRC1, NCAM1, PDCD1, CD33, CD163, CD86, CD274, CD68, PTPRC, IL3RA, CD8A
